Paper: PMC12660754
Source: Rummagene, which extracts columns of genes from supplementary tables. Genes are given as human symbols even where the study used another organism, and not in the table's order.

Column: 41467_2025_65692_MOESM6_ESM.xlsx-SwissTargetPrediction-Common_name
Genes (98): ADA, ADCY10, ADH1A, ADK, ADORA1, ADORA2A, ADORA2B, ADORA3, AKR1B1, AKT1, AMD1, ASNS, ATIC, B4GALT1, BCHE, CA1, CA12, CA14, CA2, CA4, CA9, CARM1, CD38, CDA, CDC42, CHAT, CTSK, DNPH1, DOT1L, DPP4, DTYMK, DUT, EHMT1, EHMT2, EIF4E, ENPP1, EP300, ERBB2, FBP1, FHIT, FUT6, GAPDH, GRK1, HDAC1, HLCS, HPRT1, HSD17B1, HSPA1A, HSPA5, HSPA8, IMPDH1, IMPDH2, LDHB, MAPKAPK2, MCL1, MGAM, MTAP, NT5M, OGT, P2RX1, P2RX4, P2RY1, P2RY11, P2RY12, P2RY14, P2RY2, P2RY4, P2RY6, PARG, PDCD4, POLA1, POLB, POLD1, POLG, PRKACA, PRMT1, PYGL, PYGM, RAC1, RARS1, RNASE1, RNASE2, RNASEL, ROCK2, SETD2, SETD7, SLC28A2, SLC29A1, SRC, SRM, ST6GAL1, TARS1, TERT, TK1, TRPM2, TYMP, TYMS, UMPS

Column: 41467_2025_65692_MOESM6_ESM.xlsx-Similarity_ensemble_approach-Unnamed_2
Genes (93): AANAT, ADA, ADCY10, ADH1A, ADK, ADORA1, ADORA2A, ADORA2B, ADORA3, ADRB2, AHCY, AMD1, AMPD1, ATIC, B4GALT1, CDC42, CHAT, DNMT1, DNMT3B, DNPH1, DOT1L, DTYMK, ECE1, EHMT1, EHMT2, EIF4E, ENTPD1, EZH1, FBP1, FUT6, GAPDH, GGTA1, GLUD1, GPR17, HARS1, HLCS, HPRT1, HSD17B1, HSP90B1, HSPA1A, HSPA5, HSPA8, IARS1, IMPDH1, IMPDH2, INMT, KMT2A, KMT5C, MAP3K7, NMT1, NPEPPS, OGT, P2RX1, P2RX4, P2RY1, P2RY11, P2RY12, P2RY14, P2RY2, P2RY4, P2RY6, PAICS, PARG, PDE3B, PLCG1, PNP, POLA1, POLB, POLD1, POLG, PRMT1, PRMT7, RAC1, RARS1, RNASE1, RNASE2, RNASEL, SETD7, SETDB1, SLC29A1, SMS, SRM, ST6GAL1, SULT1E1, SUV39H1, TARS1, TK1, TMIGD3, TPMT, TRPM2, TYMP, UMPS, XDH

Column: 41467_2025_65692_MOESM7_ESM.xlsx-Fig_6-A
Genes (43): ABCB1, AKT1, CEBPB, CTNNB1, ETS2, FOS, FOSL2, FOXO3, FOXO4, FUT1, GAPDH, HNF4A, HSF1, IRF1, JUN, JUND, MAPK8IP2, MAPK8IP3, MYC, NFATC2, NFE2L2, NFIC, NFYA, NFYB, NFYC, NR1D1, NR1I3, NR3C1, NR4A1, PIK3CD, PRKCA, RARA, RXRA, SP1, STAT1, TBXT, TCF4, THRA, TP53BP2, TP53I13, TP53RK, VDR, XBP1
